Source: Rummagene, which extracts columns of genes from supplementary tables. Genes are given as human symbols even where the study used another organism, and not in the table's order.

Genes (8): ITGA2B, FCGR1A, CD33, ANPEP, CD34, CD19, CD7, MME
Column: Table_1.DOC-0-PE
Caption: immunophenotyping by multiparametric flow cytometry was performed utilizing the panel of monoclonal antibodies in **Supplementary Table 1**  Click here for additional data file

Genes (5): MME, NCAM1, CD19, CD8A, KIT
Column: Table_1.DOC-0-PE-Cy7
Caption: immunophenotyping by multiparametric flow cytometry was performed utilizing the panel of monoclonal antibodies in **Supplementary Table 1**  Click here for additional data file

Paper: PMC6503680
